Paper: PMC4315549
Gene lists read by software from the paper's tables and supplementary files (Rummagene). Names were converted to human gene symbols, whatever the organism studied; row order is not kept.

Column: ndt-11-215.nxml--Patient
Genes (8): BAG6, C6orf47, CLIC1, GPANK1, MSH5, OCA2, PRB3, SLC10A4
